Gene lists read by software from the paper's tables and supplementary files (Rummagene). Names were converted to human gene symbols, whatever the organism studied; row order is not kept.

Genes (37): RXFP2 NCS1 CPNE4 SLC27A6 SERPINA6 DLX2 LARGE1 LRRC4C ACTR3 PDE4D VSTM2B CEP57L1 JUN HEY1 LRMDA CBLN1 CMKLR2 TMEM161B SHH BMP2 MMUT PCDH15 BCL11B VCAM1 AGXT ADGRB3 SGCZ RPL15 KCNV1 GBE1 ZBTB4 AFG1L GFAP NWD2 EFNA5 DDX1 ERCC4
Column: v1.xml-Table_4_--Unnamed_8

Paper: PMC6476332
